Gene lists read by software from the paper's tables and supplementary files (Rummagene). Names were converted to human gene symbols, whatever the organism studied; row order is not kept.

Genes (845): RPS2, HSPA4, TSC1, TBC1D1, SH3PXD2A, ZNF395, USP32, DENND4C, KRT34, RICTOR, CDC25A, CKMT1A, CUL3, HLA-DRB5, DSP, MPHOSPH9, KCNK3, RAE1, ATP2B1, HUWE1, CAMKK1, SPTB, SAMD4A, RBM25, LSR, ZC3HC1, GCH1, RUBCN, BCLAF1, VAMP8, RPL7A, CALM3, RNF11, MYL12A, RAD52, IRS2, MEPCE, CDC42BPG, RND3, RGS3, AJUBA, REEP6, UBC, CPNE1, SF3B1, PRDX2, RPS15A, PLK4, CFL1, AK5, PIK3R4, EIF4A1, NRIP1, DYNC1H1, RALGPS2, FLNA, GRIP1, MYH9, RAF1, SNX24, HES1, TGIF2LY, ANXA1, ADORA3, SPIRE1, SYNJ2, CDC42EP1, SLC4A7, H3C6, DOK3, KIF1C, MAGOHB, SNCA, NCOR1, KLF11, HSPA9, PRPF19, UBL4A, BAD, NCKIPSD, RAB11FIP2, NTAQ1, H4C15, CPAP, SAMSN1, GREM1, TBC1D4, H2AC17, H2AC16, PRKN, PPIG, RPH3A, H2BC18, SAV1, ZC3H18, SHTN1, LOC100653049, CEP170, YAP1, ATP2B3, MAP3K20, RPL19, MAST3, EIF3F, TNK1, TAB2, RUVBL2, ISCU, RAI14, ACTN2, PARD3B, RPS3, DFFA, ITGB1, H2AX, VANGL2, TUBB1, TERF1, MAP1B, EFNB1, TFRC, LDHB, RPS13, RPS9, RRAD, H4C3, TNS4, VCP, MAP3K6, RPS11, MYLK2, CCNY, CBL, MAGI1, POT1, PRKCB, ADCK2, RPS8, KRT19, RPL10, WNK4, MARK2, TRIM25, DDX39B, CHAF1A, PRDX1, GRB7, FRYL, GEM, KIF1B, TIAM1, PAK6, REM1, ILDR2, PANK2, H1-0, REEP4, FOXO3, AFDN, APBB1, H4C14, PRPSAP2, ARAF, WEE1, CUL1, GPRIN2, GP1BA, TP63, ITCH, PRKCA, DNAJA1, TPM1, SPIN1, KIAA1671, FASN, DOCK7, SCEL, TBP, BAG3, MPRIP, NEDD8, ALB, DEK, CYLD, THRA, RPS19, PPP2R2B, VCL, USP8, HNRNPH1, PNN, PLEKHA5, GRB2, MAGEB2, SNRPN, BCAP31, KIAA0232, ITPRID2, RPS6KA1, SHROOM1, TARDBP, RAB11A, SMC5, CBLL1, YBX1, PTPRO, SH3BP5L, RPL4, R3HDM1, CRTC1, LONRF1, ZBTB21, ARRB2, RPS18, MEX3C, NDRG1, SRRM2, SORBS2, STK4, HDAC9, TUBB2A, MYH7, SGF29, SIK1, FN1, SFPQ, SRSF3, RCN2, APC, DTX2, KCNH2, DCUN1D1, EPB41L3, MAPKAP1, ANXA2, MLF1, TUBB2B, SSH1, LMNA, APLP2, APP, AMOT, SH3BP2, SIMC1, PPFIBP1, RPS7, GAPDH, GABARAPL1, ATP2B2, TUBG1, PSMD2, INAVA, MARK3, RIPOR2, NOS2, GLI1, H3C8, RASSF8, MAP3K10, CBX4, LCP2, PRPF40A, FBXW11, CASP3, AANAT, FAM117B, PI4KB, GBF1, EIF5B, PDPK1, OBSL1, MTOR, CCDC102B, FAM53C, LMO7, PPIB, RAP1GAP, PKP3, ITGA4, THRAP3, EGFR, ASS1, RPS16, CSF2RB, RASSF2, TSFM, MDM4, SRSF10, H4C11, LARP1, UCHL5, FBLN1, AKT1S1, ANKHD1-EIF4EBP3, OSBPL3, INSR, CLK3, TPI1, RPS3A, BCL2L11, PRKCZ, CLASP1, NEK1, RASSF1, HLA-DRB1, GSK3A, PKM, RMDN3, PARD6B, TH, HNRNPD, H2AC15, SNAPIN, RHPN2, DENND4A, MAGOH, PRLR, UNC79, SACK1G, SIPA1L3, H4C13, BAX, FRMD5, CDK1, MYH10, E2F1, H2AC13, HSPA1A, SYNPO, ENTREP1, DYRK1A, NFATC4, CFAP43, KAT5, FAM53B, TLN1, TFEB, WWTR1, CDKN1A, RPLP2, KLC2, LARS2, H4C2, CCNH, WDR37, EDC3, MYOF, FHOD1, LANCL1, C1QBP, KRT9, CTPS1, CSE1L, MAP3K2, MYH13, EIF4E2, CALM1, TUBA3C, SHKBP1, CDK11B, HLA-DRA, ACTN3, KRT85, H4C4, SNRPE, CYTH2, H4C6, TSC2, ATF2, TJP2, RPL36, RPL3, FTH1, RCHY1, H4C16, BAIAP2, PDE1A, GARRE1, CCDC88A, RAP1GAP2, DCAF7, PABPC1, MITF, IRAG2, RPL5, ERBB2, NFATC1, DDX3X, CYFIP2, TNFAIP3, ADAM23, EEF1A1, ACTB, RPL6, WTAP, HDAC7, RACGAP1, TP53BP1, MDM2, CLNS1A, REEP1, RPLP0, FAM13B, RPSA, MVP, HNRNPF, SNCAIP, UCP2, NCBP1, RPL34, KRT18, RPS6, ISG15, PARD6A, ELAVL1, GABARAPL2, PIK3C2B, MAPK13, TUBA3D, KIF23, TP53, TRIP11, BEX3, CLASP2, MT-CO2, PPM1H, PTPN3, CEP250, RPL8, RABGEF1, RIPK3, PIK3R1, IPO8, CUL2, NADK, H3C7, TTC28, SHMT2, FOXO1, SLC27A2, PAK1, PTPN2, SGK1, CCDC8, A2M, PAK4, CCT3, CDK14, H4C8, UBQLN4, DAPK1, MAP3K3, FBXW4, TLX2, MAGEA1, USP4, INPP5A, POLR3H, LUC7L3, EML3, TUBB4B, SRPK2, EZR, PFN1, NDE1, PARD6G, RACK1, SLITRK1, PRKCI, ULK2, NDEL1, CRK, H3C3, HDAC4, KLHDC2, CDC25C, HMGCS2, PGAM1, ARHGAP11A, H4C1, RASAL2, ANKHD1, AHNAK, CKMT1B, H4C12, RIMS1, MOV10, CDK2, ERC1, HSPH1, IMPDH2, PACS2, WDR62, CEP170B, MICALL1, MEX3D, CSNK1A1, PKP2, PRKCQ, RIMS2, PLA2G12A, H2AC11, EPB41L2, WDR20, ZNRF1, TRIM42, HNRNPA1, MAST2, EEF2, PANK1, RPS20, HSP90AA1, DDX27, PIK3CB, RPL31, PLEKHF2, MEX3B, RSRC1, USP54, PNMA2, PHLDB2, WDR77, ZFP36, PPFIBP2, H3C10, NR3C1, ARHGAP32, PRPS1, SON, FGFR2, HSPA1B, SAMD4B, SASH1, EEF1B2, AGXT, DOCK11, ACD, ARL6IP1, GLI3, NELFE, NIF3L1, MAP2K1, G3BP1, RPS25, PDZD11, CCDC6, SHROOM3, GSTA1, PTPN14, PLEKHA7, EXO1, VIM, ESYT1, TRIM32, CDC5L, RPL10A, SMAD9, SRPK1, SH3BP4, WASF2, CBY1, KCNK9, EIF3G, IQGAP1, RPL38, PARD3, NCKAP1, MIEF1, SSX2IP, NPM1, CSNK1E, EIF3D, ATXN1, IRS1, FAM9B, SCAMP2, RTKN, PDXK, USP43, PDE3A, EEF1A2, FRMD6, UCP3, KLC4, RPL17, WNK1, PLAAT4, LDHA, COPS4, REEP3, KRT8, LYST, CDKN1B, ZFP36L1, SLC25A6, MYH3, IL9R, SHC1, RABEP1, OPTN, TNS1, CRTC3, PTH1R, MYL12B, FRY, ATP5F1B, MFF, TRIM21, TPD52L1, TBL3, LRRK2, SPR, GDI1, HSPA8, G3BP2, LIMA1, TPD52, HSPB1, SPTAN1, ZFP36L2, MSL2, ARHGAP10, PSME3, NOLC1, CSNK2A3, ACIN1, SPINDOC, DDIT4, TP53BP2, PNLIP, H3C2, TUBA1B, CGN, RPS21, ADAM22, DENND1A, CDC37, ACTN4, DENND2B, KLC1, ERRFI1, SYNPO2, CGNL1, H2AC12, TRA2A, SOCS3, TANC2, RPL13, ATL3, ITGB2, PCK1, CALM2, MAPK7, BRCA1, STAM, CFAP20, AARS1, VCAM1, MTREX, CDK17, TIMM50, ATP5F1A, WWOX, MAST1, PARP1, LGALS1, FOXO4, KRT31, INPP5F, BRAF, TLK1, TUBA1A, WWC1, CAMSAP2, PNMA1, MAP3K1, TUBA3E, MARK1, CDC25B, PSMD1, HDX, LRP1, CHRNA4, KIAA0408, KRT17, DMWD, AKT1, MFAP1, FSHR, RPL26, SMARCD1, CLTC, SOX2, SYN2, ABLIM1, RBM39, FXYD1, DISC1, MYL3, HNRNPU, PRKAR2A, EFNB3, MAP3K5, KIF5B, PGLYRP1, KMT5B, PFKFB2, RNPS1, SIK2, CAMK2A, ING1, HSPB6, CALR, H3C4, CACNA1S, RASGRF1, PUF60, SIK3, ANKS1A, MYCBP2, USP46, NME7, DTL, CEP126, ANPEP, WNK2, H4C9, EIF4B, CTH, RPTOR, AGAP3, HNF1A, H3C11, KSR1, FBXO6, ABL1, ARHGEF5, FAN1, GSK3B, ALDOA, LUC7L2, ARHGEF2, LAD1, H3C12, AKAP13, GAB2, RNF20, SIPA1L1, ATP6V0B, ACTA2, MYC, RFC4, RPL18, PPM1B, PPP1R14A, ADH1B, HTT, CDK16, RPL23A, ADRM1, ANKRD18A, MYH11, RPL24, SNURF, MARK4, KLC3, ZNF638, ZC2HC1C, CDK18, NONO, MST1R, CCN1, SERBP1, ARHGEF17, BLTP3B, MKRN3, SHROOM2, H4C5, PTOV1, MAP2K2, HSPA1L, CSNK2A1, LRFN1, KIAA0930, SRSF1, EIF3A, LATS2, ESR1, CAP2, DHX15, SAP18, ARHGEF16, PRKCG, RAB3IP, FSCN1, STK3, AMPD2, RPL27A, ARHGAP21, HDAC5, PRKDC, ZBTB17, SRGAP1, LIMK1, PCBP1, TRAT1, RPL7, DMTN, ADSS1, BCAR1, H1-2, ACTG1, TUBB, VASP, H3C1, SHCBP1, KIF5C, RPRD1A, NFKB1, MADD, RPL35, COPS6, PRKAA1, PPP2R5D, PTBP1, COPS5, RPL15, TERT, SH2D3A, PFKP, PDCD6, RIN1, VPS33B, S100A6, HIVEP2, NEDD4L, AR, IGF1R, MET, GRK5, CHEK1, SF3B3, KRT38, PIK3C3, DES
Column: aging-12-103919-s001..xlsx-Total_nodes_in_Figure8-Unnamed_1
Caption: network is shown in Figure 10. A total of 890 crucial nodes were constructed (**Supplementary Table 1**)

Paper: PMC7732302
